Source: Rummagene, which extracts columns of genes from supplementary tables. Genes are given as human symbols even where the study used another organism, and not in the table's order.

Genes (45): AHSG, APOC1, A1BG, HP, KLKB1, GAPDH, SERPINF2, HPX, CRTAC1, GSN, UFSP1, PNLDC1, FABP4, ORM1, APOE, ACAN, ITIH4, TTR, C3, CFH, F2, FGA, SYNM, TF, ORM2, PPIA, SERPINA1, PTGDS, COMP, SERPINA3, CFB, C5, FGG, APOH, AMBP, A2M, APOA1, ZNF669, PRG4, CLU, APOC3, FN1, ALB, FGB, CFL1
Column: 41467_2023_37598_MOESM4_ESM.xlsx-Supplementary_Table_10-Unnamed_4
Caption: To characterize the biological differences occurring in OA, we isolated primary human synovial CD90+/THY**1**  Supplementary Tables

Genes (19): APOB, PRG4, IGF2, HPX, TIMD4, SERPINA3, APCS, TIMP2, PROC, CFB, KY, HRG, C3, FGA, SAA1, ECM1, SELENOP, SOD3, SERPINC1
Column: 41467_2023_37598_MOESM4_ESM.xlsx-Supplementary_Table_11-Unnamed_4
Caption: To characterize the biological differences occurring in OA, we isolated primary human synovial CD90+/THY**1**  Supplementary Tables

Paper: PMC10079686 (part 3 of 3)
